Source: Rummagene, which extracts columns of genes from supplementary tables. Genes are given as human symbols even where the study used another organism, and not in the table's order.

Genes (10): CDKN1B, TLR4, CYP1A1, NKX3-1, TLR6, IL1RN, CYP17A1, POU5F1B, TLR1, RNASEL
Column: v1.xml-Table_2-Unnamed_1

Paper: PMC2813685
